Gene lists read by software from the paper's tables and supplementary files (Rummagene). Names were converted to human gene symbols, whatever the organism studied; row order is not kept.

Genes (4): EXOSC9 EXOSC8 EXOSC2 EXOSC10
Column: 41598_2019_Article_44672.nxml--Protocol_number
Caption: nine protocols tested in this study, from p1 to p9. Please refer to Table **4**  List of F. circinatum diagnostic protocols assessed during the collaborative studyp1p2p3p4p5p6p7p8p9

Paper: PMC6546748
